Paper: PMC3168439
Gene lists read by software from the paper's tables and supplementary files (Rummagene). Names were converted to human gene symbols, whatever the organism studied; row order is not kept.

Column: pone.0023356.s004.xls-Sheet1-Top_15_protein_coding_genes_expressed_in_iPSCs_day_0
Caption: expression of transcription factors associated with neural differentiation, including POU3F2, MYT1L, NEUROD1, and MEF2C (**Table S3**)  Top coding genes: absolute expression in iPSCs, day 10 neurons, and fold increase and decrease. (XLS)  Click here for additional data file
Genes (80): ACTB AKAP6 ASCL1 CANX CARTPT CHL1 CLDN6 CYP2S1 DCC DEK DMKN EBF2 EEF1A1 EPHA3 FZD5 GNG3 GRIA2 HNRNPA2B1 HNRNPD HNRNPH1 HOXA2 HOXA5 HOXB2 HOXB5 HOXB6 HOXB8 HOXB9 HSP90AB1 IDO1 JARID2 KCNK2 LIN28A MEF2C MT1F MT1X MYT1L NANOG NASP NCAM1 NHLH1 NLGN1 NPAS3 NPM1 NREP NRXN1 NRXN3 NSG2 NTRK2 NUCLEOLIN OTX2 PABPC1 PCDH9 PLXNA2 PMAIP1 POU5F1 POU5F1B PPIA PRDM14 PTMA RFX4 RPL35A RPS6 SCGB3A2 SCN3A SEMA3C SMARCA2 ST18 STMN2 STMN4 SYT4 TPT1 TRIML2 TUBA1B VRTN VWDE ZFP42 ZIC1 ZIC4 ZNF208 ZNF804A
